Gene lists read by software from the paper's tables and supplementary files (Rummagene). Names were converted to human gene symbols, whatever the organism studied; row order is not kept.

Genes (82): ARNT, ATF2, ATF3, BATF, BCL11A, BCL6, BCOR, BRD2, BRD4, CDK8, CDK9, CEBPA, CEBPB, CEBPD, CREBBP, CTCF, DDX5, E2F1, E2F6, EBF1, EGR1, ELK3, EP300, ERG, ETS1, FLI1, FOS, FOSL1, FOXA1, FOXA2, FOXP2, GABPA, GATA1, GATA3, HDAC1, HDAC2, HNF4G, IRF1, IRF4, JUN, JUND, KLF1, KLF4, KLF5, KMT2A, LMNB1, LMO2, MAX, MAZ, MEF2A, MTA3, MYB, MYOD1, NCOR2, NFIC, NFYB, NR2F2, ONECUT1, PAX5, PBX3, POU2F2, PPARG, RAD21, RUNX1T1, RUNX2, RUNX3, RXRG, SMC1A, SMC3, SPI1, SPIB, SRF, STAG1, STAT1, TCF12, TCF3, TFAP2C, TFAP4, WDR5, YY1, ZBTB7A, ZNF263
Column: 1538054.f1.docx-3-TF

Genes (5): CRTAC1, IFI16, IRF2, MPEG1, TNF
Column: 1538054.f1.docx-3-mRNA

Genes (379): ABL1, ACE2, ADORA1, ADORA2A, ADORA2B, ADORA3, AGER, AHSA1, AIM2, AKT1, ALK, ANO6, ANXA1, ANXA2, APAF1, APIP, APOE, APOL1, ASIC1, ATF6, ATG3, ATG5, ATG7, ATP6AP1, AXL, BAK1, BAX, BCL2, BECN1, BHLHE40, BHLHE41, BIRC2, BIRC3, BNIP3, BNIP3L, BRCC3, BRD4, BSG, BST2, BTK, BTN3A1, CALM1, CALM2, CALM3, CAMP, CAPN1, CARD8, CASP1, CASP3, CASP4, CASP5, CASP6, CASP7, CASP8, CASP9, CCL5, CD14, CD274, CDC37, CDK1, CDK9, CEBPB, CEP55, CGAS, CHI3L1, CHMP1A, CHMP2A, CHMP2B, CHMP3, CHMP4A, CHMP4B, CHMP4C, CHMP6, CHMP7, CHRFAM7A, CITED2, CLEC5A, CNR1, CPTP, CRTAC1, CSNK1A1, CSTB, CTSG, CTSV, CXCL8, CYCS, DDX3X, DEPTOR, DHX9, DNMT1, DNMT3A, DNMT3B, DPEP1, DPP8, DPP9, DRD2, DUOX1, E2F4, EED, EEF2K, EGFR, ELANE, ELAVL1, EPHA2, ERP44, ETS1, EZH2, FADD, FAT1, FGF21, FGF5, FMR1, FNDC4, FNDC5, FOXO3, FOXP3, FPR2, GBP1, GBP5, GJA1, GLMN, GPER1, GSDMA, GSDMB, GSDMC, GSDMD, GSDME, GSK3B, GSTO1, GZMA, GZMB, H2AB1, H2AC14, H2AC18, H2AC19, H2AC20, H2AC4, H2AC6, H2AC7, H2AC8, H2AJ, H2AX, H2AZ1, H2AZ2, H2BC1, H2BC10, H2BC11, H2BC12, H2BC13, H2BC14, H2BC15, H2BC17, H2BC21, H2BC26, H2BC3, H2BC4, H2BC5, H2BC6, H2BC7, H2BC8, H2BC9, H3-3A, H3-3B, H3C1, H3C10, H3C11, H3C12, H3C13, H3C14, H3C15, H3C2, H3C3, H3C4, H3C6, H3C7, H3C8, H4C1, H4C11, H4C12, H4C13, H4C14, H4C15, H4C16, H4C2, H4C3, H4C4, H4C5, H4C6, H4C8, H4C9, HDAC6, HKDC1, HMGB1, HSF1, HSP90AA1, HSP90AB1, HTRA1, HUWE1, ICAM1, IFI16, IFIH1, IKBKE, IKZF1, IL13, IL13RA2, IL17A, IL18, IL18BP, IL1A, IL1B, IL1RN, IL27, IL32, IL36B, IL36G, IL37, IRAK3, IRF1, IRF2, IRF3, IRF9, IRGM, JUN, KIF23, LOC102724334, LRPPRC, LY96, LYST, MALT1, MAP3K20, MAP3K7, MAPK11, MAPK14, MDM2, MEFV, MELK, METTL14, METTL3, MIB1, MKI67, MLKL, MMP1, MPEG1, MRE11, MST1, MUC20, MYD88, NAIP, NCR1, NDUFA13, NEDD4, NEK7, NFE2L2, NFKB1, NFS1, NINJ1, NLRC4, NLRP1, NLRP13, NLRP3, NLRP6, NLRP7, NLRP9, NLRX1, NOS1, NOS2, NR1H2, ORMDL3, OSM, P2RX7, PAK2, PANX1, PARP1, PCSK9, PDCD6IP, PECAM1, PGF, PIF1, PKM, PKN2, POLA1, POLA2, POP1, PPARG, PRDM1, PRF1, PRIM1, PRIM2, PRKN, PRMT5, PRTN3, PTEN, PTGS2, PTPN11, PTX3, PYCARD, PYDC2, RAB5A, RBBP4, RBBP7, RIPK1, RIPK3, RNF103-CHMP3, S100A12, SCAF11, SDHB, SEC22B, SERPINB1, SESN2, SETD7, SEZ6L2, SIGLEC14, SIGLEC15, SIRT1, SLC16A4, SLC30A7, SMIM1, SNIP1, SQSTM1, STAT2, STAT3, STING1, STK4, STXBP2, STXBP3, SUGT1, SUZ12, SYVN1, TAC1, TACR1, TCEA3, TET2, TFAM, TFAP2A, TFG, TLR2, TLR3, TLR8, TLR9, TNF, TNFSF13B, TP53, TP63, TRAF3, TRAF6, TREM1, TREM2, TRIM21, TRIM24, TRIM25, TRIM31, TRPM2, TSLP, TUBB6, TXNIP, UBE2D2, UBE2D3, UBR2, UCP1, ULK1, USF2, USP24, USP25, USP47, USP8, UTS2, VCAM1, VDR, VEGFA, VIM, VPS28, VPS4B, VTN, YTHDF2, YWHAE, YWHAZ, ZBP1, ZDHHC1, ZNF532
Column: 1538054.f2.xlsx-From_Genecards-Gene_Symbol

Genes (27): BAK1, BAX, CASP1, CASP3, CASP4, CASP5, CHMP2A, CHMP2B, CHMP3, CHMP4A, CHMP4B, CHMP4C, CHMP6, CHMP7, CYCS, ELANE, GSDMD, GSDME, GZMB, HMGB1, IL18, IL1A, IL1B, IRF1, IRF2, TP53, TP63
Column: 1538054.f2.xlsx-From_MsigDB-gene

Genes (31): AIM2, CASP1, CASP3, CASP4, CASP5, CASP6, CASP8, CASP9, ELANE, GPX4, GSDMA, GSDMB, GSDMC, GSDMD, GSDME, IL18, IL1B, IL6, NLRC4, NLRP1, NLRP2, NLRP3, NLRP6, NLRP7, NOD1, NOD2, PJVK, PLCG1, PRKACA, PYCARD, TNF
Column: 1538054.f2.xlsx-From_literature-Gene

Paper: PMC12513781
